Paper: PMC3441531
Gene lists read by software from the paper's tables and supplementary files (Rummagene). Names were converted to human gene symbols, whatever the organism studied; row order is not kept.

Column: 1752-0509-6-63-S4.xls-Sheet1-Unnamed_1
Caption: membership strength for all genes in the salmon module are summarized in Additional file **4**  Additional file 4Summary of differential expression, functional enrichment, and module membership for genes in the salmon module. XLS table that summarizes the extent of differential expression, functional enrichment, and membership strength for the salmon module. Differential expression analyses include CTRL vs. HD human caudate nucleus samples [14], CTRL vs. HD human laser-microdissected striatal neurons [14], and wild-type mice vs. a mutant mouse model of HD cultured primary striatal neurons [20]. Functional enrichment categories included G-protein coupled receptors, phosphatidylinositol signaling, calmodulin binding, ion transport, and calcium ion binding; all of these categories were significantly enriched in the salmon module [21]. Module membership values and corresponding P-values are taken from ref. [21]  Click here for file
Genes (220): ABLIM1, ACTN2, ACTR3B, ADARB1, ADCY1, ADCY3, ADCY9, ADGRL1, ADORA2A, AGAP2, AHCYL1, AK2, ANKRD26, ANO3, ANXA6, APLP2, AQP1, ARHGAP32, ARPP19, ATP1A1, ATP2A2, ATP2B2, ATP5F1C, ATP6V0E1, ATP6V1G2, B3GNT2, BAIAP3, BMP2, C2CD2L, CACNA2D3, CACNG3, CALB1, CALM3, CAMK2B, CAMK2N1, CAMKK2, CAMTA1, CAP2, CBFB, CCDC88C, CD164, CD63, CDK5R2, CDKN2D, CEP350, CHPT1, CLU, CNR1, COPB1, COX5B, CX3CL1, CYP2J2, CYP46A1, DCX, DDB1, DDHD2, DGKB, DGKI, DLC1, DLGAP2, DNM1L, DOCK3, DPY19L4, DRD1, DYNC1I1, EEF1A2, EIF3K, EMC2, ENC1, EXTL2, FADS3, FAM107A, FAM171A1, FAR2, FBXO9, FERMT2, FGF12, FGF14, FKBP1B, FOXG1, FRMPD1, FXYD7, GABBR1, GABRD, GFAP, GHITM, GNAO1, GNB1, GNB5, GOT1, GPR88, GRIN1, GRM5, GUCY1A1, HADHA, HIVEP2, HNMT, HPCA, HPRT1, HRAS, HSD3B1, HSPA12A, IDS, IL4R, INPP4A, INPP5A, ITM2A, ITM2C, ITPKA, ITPKB, ITPR1, JAG1, KCNAB1, KCNB1, KDM2A, KIF3C, KIF5C, LARGE1, LDB2, LEPROT, LIMK2, LPL, LPP, LRPAP1, LSM3, MAP2K4, ME3, MPPE1, MXI1, MXRA7, MYBPC1, MYH10, N4BP2L2, NAV2, NDUFS3, NELL2, NPTN, NREP, NRGN, OPA1, OSGIN2, PAICS, PAM, PARD6A, PBXIP1, PDE10A, PDE1B, PDE2A, PDLIM3, PFN2, PIAS3, PLCB1, PLCG2, PLEKHF2, PLPP3, PLPPR4, PLSCR4, PML, PPP1R1A, PPP2R5D, PRKCB, PSMC3, PSRC1, PTPN13, PTPRN2, RAB15, RAB4A, RASGRP2, RC3H2, RGS14, RGS4, RGS9, RHOBTB2, RHOBTB3, RIC8B, RO60, RPL13, RTN2, RXRG, S100A13, SAFB2, SCG5, SCN3B, SLC12A5, SLC1A1, SLC25A12, SLC41A3, SLC4A3, SLC7A11, SLITRK3, SNN, SPOCK3, ST13, ST8SIA3, STOM, SUB1, TAF4, TBC1D22B, TCEAL9, TCF7L2, THY1, TMEM109, TMEM158, TOB2, TSPAN13, TUBB2B, TUG1, TUT7, TXNIP, UBL3, UGP2, USP25, UST, VLDLR, VSX1, WFDC2, WSB2, WWP1, YWHAZ, ZNF410
